Source: Rummagene, which extracts columns of genes from supplementary tables. Genes are given as human symbols even where the study used another organism, and not in the table's order.

Genes (15): CCNB1IP1, CCT6A, CKAP5, EEF1B2, FASTKD4, HSPA8, IPO7, NOP56, NSD2, PHB2, RPL13A, RPL23, RPS3, SNX5, TTC6
Column: WJG-30-115.nxml-Table_1-Host_gene

Paper: PMC10835520
